Source: Rummagene, which extracts columns of genes from supplementary tables. Genes are given as human symbols even where the study used another organism, and not in the table's order.

Genes (194): AADAT ABHD5 ACTR3B ADH7 AIRIM ALG13 ALG6 AP1S2 ARHGAP29 ARHGAP42 ARHGEF26 ATF7IP2 ATP23 ATP7A BAMBI BMPR1B CACNA1D CADM2 CAMK2N1 CCDC18 CCDC59 CCNE2 CD24 CDC14A CDH6 CEP290 CEP83 CGNL1 CHN1 CHRM3 CLU CNN3 CNTLN CNTN1 CPM CTPS1 CYP2B6 DACH1 DKK1 DKK2 DNAAF4 DNAH14 DSEL DYNC2H1 DYNLT3 E2F7 EDIL3 EFCAB7 EFNB2 EIF5 ELOVL6 EPHA4 EPHA7 EPS8 EREG ETNK1 EVI5 EXOC5 EYA1 F2RL1 FERRY3 FGF9 FOXP2 FRMD5 FSIP1 GALNT4 GATA3 GBP6 GEM GKN2 GLIPR1 GLS GNAT2 GPHN HAUS6 HEY2 HPGD IDS IRAG2 ISL1 ITGBL1 KCNJ15 KIAA0825 KLHL27 KRR1 L3MBTL3 LLPH LMO4 LPCAT2 LRRC17 LRRC8C LRRFIP1 LTBP1 LUZP2 MAP2 MAPRE2 MBOAT2 MINAR1 MIPOL1 MMP12 MMP13 MSR1 MSRB3 MYADM MYBL1 MYO5A NAP1L1 NBEA NEDD1 NEMP1 NEXN NHLRC1 NR5A2 NRP1 ODF2L OSBPL8 OTOGL PBX3 PDGFRA PDSS1 PHLDA1 PHTF1 PINX1 PIWIL1 PKIB PLPP3 PMEPA1 POLA1 POLR1G POLR3G PPP1R3C PPP6R1 PRKAB2 PRKACB PRKCA PRKD1 PRMT6 PTHLH PTPN11 PUS7L RANBP6 RAP1B RERG RFC5 RGS4 RHPN2 RPAP2 RPAP3 RTKN2 SATB2 SAXO6 SETBP1 SFR1 SLC1A1 SLC22A4 SLC25A33 SLC35G1 SLC39A10 SLCO1B1 SLCO1B3 SLITRK6 SMPDL3A SNCA SORCS3 SPAG1 SPRY2 SSX2IP STAMBPL1 SYCP2 TACC1 TAF12 TAF7L TGFBR3 TMEM117 TMEM38B TMPRSS11E TNFRSF11B TOX TRMT13 TSPAN12 TYW3 UBA2 UBIAD1 UNG UTP11 VAV3 WASHC4 WDR17 WDR3 XRCC2 ZNF124 ZNF326 ZNF780B ZPLD1
Column: cgt201623x1.docx-0-Gene_Symbol
Caption: Click here for additional data file

Paper: PMC5007605
